Source: Rummagene, which extracts columns of genes from supplementary tables. Genes are given as human symbols even where the study used another organism, and not in the table's order.

Genes (13): HGF, CNN1, FN1, STAT3, IL1A, KLF4, CDKN2A, TP53, NANOG, POU5F1, CENPA, IL6, IGF1
Column: 12276_2020_374_MOESM1_ESM.docx-0-Gene
Caption: (Roche). The sequence of the primers used in this study is listed in the **Supplementary Material**  supplemental materials

Paper: PMC7210934
